Paper: PMC5945967
Gene lists read by software from the paper's tables and supplementary files (Rummagene). Names were converted to human gene symbols, whatever the organism studied; row order is not kept.

Column: ACN3-5-538-s001.xlsx-Sheet1-Unnamed_1
Caption: and the impact of amino acid substitutions. After extracting rare variants (listed in Table **S1**)  Table S1. Rare variants  Click here for additional data file
Genes (100): ATP7A MROH7 RBM10 FSCN2 TRIM52 MUC6 SLC27A1 ZW10 DHX29 TAF1 SMARCA1 THBD LYPD2 SRPX2 OTOG DDX17 SCN2A AMER1 NEXMIF TBL2 SLC38A5 AHNAK FCHO1 SRPX AFAP1L2 RP1 PDCD11 ENDOG SIGLEC15 TRPM1 OR4P4 DCP1A CCNB3 CTNNB1 EFHC2 DDX53 PAM SPAST GPR21 UBA1 GNAO1 MAP7D3 SMS ARMCX5 FNBP4 PCNT SOX18 OBSCN RGN PTGER4 DACH2 RYR2 NYX RALGAPA1 MUC16 AGTRAP RSPH1 DQX1 CASK SPTBN2 TTN HEATR4 OR6C70 ASCC3 STARD8 CYP2U1 GET4 PER2 CELSR2 ADGRG4 AMPD2 STK32C KLK10 LRTM3 PTPN23 COL4A4 STXBP1 FAT1 SMG1 VSIG4 ADGRG2 ADGRV1 CBFA2T3 STARD9 CACNA1A FAT4 CHD6 AK7 DNAH11 GDPD2 MED14 MAGED2 ZNF195 CCSER1 HPSE2 MYO7B NRAP PLA2G3 CARNS1 USP5
